Paper: PMC12374819
Source: Rummagene, which extracts columns of genes from supplementary tables. Genes are given as human symbols even where the study used another organism, and not in the table's order.

Column: ijbsv21p4927.nxml-Table_1-Regulator
Genes (9): METTL14, FTO, METTL3, ZC3H13, YTHDC1, IGF2BP3, IGF2BP2, ALKBH5, IGF2BP1
